Paper: PMC7431666
Gene lists read by software from the paper's tables and supplementary files (Rummagene). Names were converted to human gene symbols, whatever the organism studied; row order is not kept.

Column: fendo-11-00513.nxml--Unnamed_0
Caption: hypothalamic mRNA levels of IGF-1R, IGF-2R, IGFBP1, IGFBP3, IGFBP4, IGFBP5, PAPP-A, STC-1, or STC-2 (**Table 5**)  Relative gene expression of members of the IGF system in the hypothalamusIGF-1RIGF-2RIGFBP1IGFBP3IGFBP4IGFBP5PAPP-ASTC-1STC-2
Genes (6): IGFBP3, PAPPA, IGFBP4, STC2, IGFBP1, IGFBP5
